Paper: PMC8501630 (part 1 of 9)
Source: Rummagene, which extracts columns of genes from supplementary tables. Genes are given as human symbols even where the study used another organism, and not in the table's order.

Column: 12885_2021_8811_MOESM2_ESM.xlsx-recurrent-aberrations-ascat-fre-Unnamed_6
Caption: DNA copy number profiles with numerous recurrent alterations observed in almost all chromosomes (Fig. **2**)  Additional file 2. Recurrent aberrant regions and associated genes
Genes (76): A4GALT AADAT AAGAB AANAT AARS2 ABCA1 ABCA7 ABCB1 ABCB10 ABCB7 ABCC2 ABCC5 ABCF1 ABCG1 ABHD14A ABHD16B ABR ABRA ACAA2 ACAP2 ACAT2 ACSF3 ACSS2 ACTA2 ADA ADAM18 ADAM28 ADAM8 ADAMTS12 ADCK2 AGL AKAP6 AKIP1 AKR1B1 ALDH18A1 ALDOC AMELY AMY1C ANKRD27 ANO5 AP1B1 ARHGEF26 ARL14 ASPHD2 ASXL3 ATP6V1H ATRNL1 ATXN1 CACUL1 CCDC172 CCDC178 CDKAL1 CEBPA CEP128 CRISP2 CYP2C8 DSC1 EFHC1 ESYT2 GGACT GGH HFE HTR5A IDO2 LHX8 MAFB NKAIN3 NTNG1 OR52E4 OR52N1 PTPRT RAB2A RAP2B SLC17A1 TM4SF1 TSC22D2

Column: 12885_2021_8811_MOESM2_ESM.xlsx-recurrent-aberrations-ascat-fre-Unnamed_7
Caption: DNA copy number profiles with numerous recurrent alterations observed in almost all chromosomes (Fig. **2**)  Additional file 2. Recurrent aberrant regions and associated genes
Genes (73): AARSD1 ABCA13 ABCA2 ABCB4 ABCC10 ABCC4 ABCD1 ABCE1 ABCF3 ABHD14B ABHD16A ABHD2 ABHD8 ABL2 ABLIM2 ABLIM3 ACADVL ACO2 ACOT8 ACTR1A ACTR5 ADAM2 ADAM7 ADAMTS1 ADAMTS16 ADARB1 ADAT2 ADCK5 ADNP2 AGK AKR1B10 ANKRD1 APBB1 APOD ARHGAP5 ASCC2 B3GALNT1 BLNK BMP6 C18orf21 C19orf12 CDC14A CEBPG CRISP3 CRYBA4 CYP2C9 DIO2 DNAJB4 DNAJB6 DSC2 E2F3 EIF3A ELOVL5 FAM204A FANCF FUOM GAREM1 H1-1 H1-5 KCNH5 LYRM9 MISO1 OR52E8 OR52N5 OSER1 PNLIP PPDPFL PRMT6 SLC17A4 SLC44A5 TM4SF4 TRMT13 TTPA

Column: 12885_2021_8811_MOESM2_ESM.xlsx-recurrent-aberrations-ascat-fre-Unnamed_8
Caption: DNA copy number profiles with numerous recurrent alterations observed in almost all chromosomes (Fig. **2**)  Additional file 2. Recurrent aberrant regions and associated genes
Genes (59): ABCB5 ABCG2 ABHD13 ABHD5 ABL1 ACAN ACAP1 ACBD3 ACE2 ACER1 ACHE ACOT12 ACOX3 ACR ACTL6A ADAMDEC1 ADAMTS5 ADCY2 ADCY8 ADGRL4 ADIG ADNP AGER AGPAT3 AGPAT4 AKR1B15 AKR1D1 ALPK2 ANKRD11 ANKRD2 ANKRD22 ANKS1A ARFIP2 ATMIN BAZ1A BPHL BPIFC CC2D2B COL11A1 CRYBB1 DENND10 DPYD DSC3 DTNA FAM222B FBXO9 GFM1 GTF2A1 H1-2 H2AC12 KLHL14 LMBR1 LMTK1 NELL1 NKAIN3 PLCG1 PNLIPRP1 SYT16 URI1

Column: 12885_2021_8811_MOESM2_ESM.xlsx-recurrent-aberrations-ascat-fre-Unnamed_9
Caption: DNA copy number profiles with numerous recurrent alterations observed in almost all chromosomes (Fig. **2**)  Additional file 2. Recurrent aberrant regions and associated genes
Genes (57): ABHD11 ABHD6 ABO ACBD6 ACOT9 ACP5 ACSBG1 ACSL6 ADD1 ADHFE1 ADIPOQ ADM2 ADORA2B ADPRHL1 ADRA1A ADRM1 ADTRP AGPAT1 AGXT2 AHCY AHI1 AIRE APOBEC2 APRT ARHGAP19 ASCL3 ASIC5 ATAD1 ATP13A3 ATP5F1A ATP6V0A4 BPY2B BRMS1L CC2D2B CCNE1 CCNL1 CEBPD CFAP46 DHRS13 DSG1 FITM2 GALNT1 GRK5 H1-3 H2AC13 HPS4 ID4 IFT80 LRP3 MEP1B MIGA1 PNLIPRP2 PVALEF RAB11FIP2 SDHAF3 SLC17A6 SSMEM1

Column: 12885_2021_8811_MOESM2_ESM.xlsx-recurrent-aberrations-ascat-fre-Unnamed_10
Caption: DNA copy number profiles with numerous recurrent alterations observed in almost all chromosomes (Fig. **2**)  Additional file 2. Recurrent aberrant regions and associated genes
Genes (56): ABCA10 ACAA1 ACER2 ACP6 ACSBG2 ACSL1 ACTBL2 ACTC1 ACTL6B ADRA2C ADRB3 ADSL AHRR AHSG AIF1 AIG1 AIPL1 AKAP11 ANGPT1 ANKRD60 APP ARHGAP40 ARL3 ATP13A4 ATP5PO ATP8B1 B3GALT4 BMPR1A BRAF C11orf16 CCNJ CD24 CFAP46 CHCHD3 CHCHD7 DHX36 DPH5 DTD2 ERAL1 FUBP1 GCLC GCNA GDAP1L1 H1-4 H2AC14 IL12A INO80C NANOS1 NCAPG2 PAXIP1 PEPD PNLIPRP3 PXDC1 RNF138 RTCB TOP1

Column: 12885_2021_8811_MOESM2_ESM.xlsx-recurrent-aberrations-ascat-fre-Unnamed_11
Caption: DNA copy number profiles with numerous recurrent alterations observed in almost all chromosomes (Fig. **2**)  Additional file 2. Recurrent aberrant regions and associated genes
Genes (52): ABCA5 ACO1 ACOX2 ACSL4 ACTA1 ACTB ACTL9 ADAD1 ADAM19 ADAM22 AFAP1 AGPAT5 AKAP10 ALG11 ALG12 ALG3 AMACR ANKRD46 APCDD1L APOM AS3MT ASIP ATP13A5 ATP5PF ATP9B B3GALT5 BAK1 BTAF1 C22orf31 CALY CLXN COPG2 CYB5R2 DNTT DPY19L3 EXTL2 FAM217A FLOT2 FRRS1 GCM1 GIPC2 GTSF1L H1-6 H2AC15 IQCJ MAPDA MBOAT1 PRDX3 SLC7A10 SPATA33 VIPR2 ZHX3

Column: 12885_2021_8811_MOESM2_ESM.xlsx-recurrent-aberrations-ascat-fre-Unnamed_12
Caption: DNA copy number profiles with numerous recurrent alterations observed in almost all chromosomes (Fig. **2**)  Additional file 2. Recurrent aberrant regions and associated genes
Genes (53): ABCA6 ACTL7A ACTN2 ACTR8 ACTRT1 ADAM10 ADAM29 ADAMTS10 ADAMTS19 ADAP1 ADIRF AGFG2 AKAP12 ALDH3A1 ALG5 ALKAL1 ANKH ANKRD54 ANXA13 AP2M1 ARFGAP1 ASXL1 ATAT1 AVPI1 BACE2 BACH1 BCL2 BDH1 BRPF3 C22orf42 CDY2A CLEC2L CPA1 CYP2E1 DCHS1 DYNC2I1 ENTPD1 FOXN1 GMPS GPR88 GSTA2 H2AC16 H2AC4 HNF4A IFI44 IQCJ-SCHIP1 NRXN3 PRLHR SLC35G5 SLC71A1 SOX4 SPTSSA VPS9D1

Column: 12885_2021_8811_MOESM2_ESM.xlsx-recurrent-aberrations-ascat-fre-Unnamed_13
Caption: DNA copy number profiles with numerous recurrent alterations observed in almost all chromosomes (Fig. **2**)  Additional file 2. Recurrent aberrant regions and associated genes
Genes (47): ABCA8 ACTL7B ACTRT3 ACVR2B ADAM15 ADAMTS17 ADAMTS2 ADAMTS3 ADAMTSL5 ADCY1 AFF2 AKAP7 AKAP9 ALDH3A2 ALOX5AP ANAPC4 ANGPT2 ANKRD33B APOBEC3A ARC ARFGEF2 ATF6B BLOC1S2 BOD1L2 BPNT2 BRWD1 BTBD9 BTG3 CABP7 CBFA2T3 CEP55 CLEC5A CPA2 DENND5A GPR149 GSTA3 H2AC17 H2AC6 IFI44L IFT20 IFT52 KPNA4 MAPRE2 RGS10 SEL1L SEZ6L XXYLT1

Column: 12885_2021_8811_MOESM2_ESM.xlsx-recurrent-aberrations-ascat-fre-Unnamed_14
Caption: DNA copy number profiles with numerous recurrent alterations observed in almost all chromosomes (Fig. **2**)  Additional file 2. Recurrent aberrant regions and associated genes
Genes (48): ABCA9 ACY1 ADAMTS13 ADAMTS4 ADAMTS6 ADAMTS7 ADAT3 ADCYAP1R1 ADGRL2 ADH1A AGTR2 AK9 ALKBH4 ALKBH5 ANKRD10 APOBEC3B ARAP2 ARFGEF1 ARFRP1 ARHGEF10 ATP11B ATP6V1G2 BASP1 BCL2L1 BLTP2 BTRC BYSL CCDC117 CDH15 CFL2 CPA4 CREB3L2 DNHD1 DPYSL4 GSTA4 H2AC7 H2BC11 JPH2 KCNAB1 MNX1 NOL4 OPALIN SFXN4 SMCO1 SPIDR SRRD STON2 TPGS2

Column: 12885_2021_8811_MOESM2_ESM.xlsx-recurrent-aberrations-ascat-fre-Unnamed_15
Caption: DNA copy number profiles with numerous recurrent alterations observed in almost all chromosomes (Fig. **2**)  Additional file 2. Recurrent aberrant regions and associated genes
Genes (45): ABCC3 ADAMTS9 ADAMTSL1 ADAMTSL3 ADAMTSL4 ADH1B ADRA1B AEBP1 AIFM1 AKIRIN2 ALOX12 ANKIB1 APOBEC3C ARHGAP39 ASAH1 ATP5F1E ATP5ME B3GNT5 BAG6 BLCAP BRD9 C6orf52 CCDC157 CDK10 CEP19 CH25H COCH CPA5 DENND2A ECHS1 EIF3F GSTA5 H2AC8 H2BC12 KCNK15 LCOR LEKR1 LOC100129098 NEXN PIK3AP1 RPRD1A SMIM29 TFIP11 TLE5 TSHR

Column: 12885_2021_8811_MOESM2_ESM.xlsx-recurrent-aberrations-ascat-fre-Unnamed_16
Caption: DNA copy number profiles with numerous recurrent alterations observed in almost all chromosomes (Fig. **2**)  Additional file 2. Recurrent aberrant regions and associated genes
Genes (42): ABI3 ADAMTSL2 ADAR ADH1C ADPGK ADRB2 AGMO AKAP14 AKAP8 ALAS1 ALOX12B AP1S1 APOBEC3D ARMC1 ASH2L ATP9A BCHE BOD1L1 BPI BRIX1 BTNL2 CAGE1 CDT1 CHEK2 CPEB3 CPN2 EAPP EXOC4 FRG2B H2BC13 H2BC3 ILRUN KSR1 L3MBTL1 NOM1 OLFM3 PLPPR4 PTGFR TCTN3 TIMM10B TPST2 ZNF24

Column: 12885_2021_8811_MOESM2_ESM.xlsx-recurrent-aberrations-ascat-fre-Unnamed_17
Caption: DNA copy number profiles with numerous recurrent alterations observed in almost all chromosomes (Fig. **2**)  Additional file 2. Recurrent aberrant regions and associated genes
Genes (40): ACBD4 ADGRA1 ADH4 AEN AFAP1L1 AGPAT2 AGR2 AKAP4 AKAP8L ALDH8A1 ALS2CL AP4M1 APOBEC3F ARGLU1 ARK2N ASAP1 ATP6V1B2 AURKA BCL6 BPIFB2 BST1 C1QTNF3 C2 CAP2 CILK1 COQ8A CYP26A1 DAZ1 DEPDC5 DNPH1 EGLN3 H2BC14 HIPK2 LGALS9 NUDT19 PLPPR5 RBM33 RNPC3 TLL2 WBP1L

Column: 12885_2021_8811_MOESM2_ESM.xlsx-recurrent-aberrations-ascat-fre-Unnamed_18
Caption: DNA copy number profiles with numerous recurrent alterations observed in almost all chromosomes (Fig. **2**)  Additional file 2. Recurrent aberrant regions and associated genes
Genes (46): ACE ADCY10 ADH5 AFF4 AGBL1 AGR3 AGTPBP1 ALAS2 ALKBH7 ALOX15 AMD1 AMIGO3 APOBEC3G ARHGEF7 ARMC10 B4GALT5 BAG4 BPIFB6 C1QTNF7 C4B C5orf22 CFAP410 CHMP1A CYP26C1 DAZ2 DLG1 DRG1 DYNAP FAM177A1 H2BC15 H2BC5 HPX IL17A INPP5A KDM7A LRRC39 LXN MCUR1 MME PDCD5 R3HCC1L RNF32 S1PR1 TM9SF3 UQCC2 ZNF396

Column: 12885_2021_8811_MOESM2_ESM.xlsx-recurrent-aberrations-ascat-fre-Unnamed_19
Caption: DNA copy number profiles with numerous recurrent alterations observed in almost all chromosomes (Fig. **2**)  Additional file 2. Recurrent aberrant regions and associated genes
Genes (46): ACLY ADH6 ADIPOR1 AGGF1 AHR AIF1L ALG13 ALOX15B AMH AMT ANKRD6 APOBEC3H ARL11 ARPC1A ATAD2 BCAS1 BIN3 BORCS7 C18orf32 C3orf70 CD83 CPNE7 CYP2C18 DDX3Y DENND11 DUSP18 FAM43A H2BC17 HYKK IL17F ILK JAKMIP3 KLF14 LRRC3 MFSD1 MYO18A NOL4L PALMD PLCH1 PLEKHF1 SHH SLC30A7 TMEM267 TSBP1 ZNF397 ZNF518A

Column: 12885_2021_8811_MOESM2_ESM.xlsx-recurrent-aberrations-ascat-fre-Unnamed_20
Caption: DNA copy number profiles with numerous recurrent alterations observed in almost all chromosomes (Fig. **2**)  Additional file 2. Recurrent aberrant regions and associated genes
Genes (44): ACOX1 ADH7 ADORA1 AIMP2 AK1 ALOXE3 AMELX ANGPTL4 ANKRD28 AP4S1 APOL1 ARPC1B ATP11A ATP6V0D2 BCAS4 BLK BPIFB1 C10orf62 C18orf54 C5orf34 C6orf136 CAMK2N2 CDYL CLPSL1 CTU2 CYP2C19 EIF1AY EIF4ENIF1 FOXA1 H3C10 IPO7 KIAA1549 KLHDC10 KNDC1 MLF1 MYBL2 NEK8 PHYKPL POP4 PTBP2 PTX3 UBE3C VCAM1 ZSCAN30

Column: 12885_2021_8811_MOESM2_ESM.xlsx-recurrent-aberrations-ascat-fre-Unnamed_21
Caption: DNA copy number profiles with numerous recurrent alterations observed in almost all chromosomes (Fig. **2**)  Additional file 2. Recurrent aberrant regions and associated genes
Genes (42): ACSF2 ADSS2 AFF1 AK3 AKAP13 ALDH7A1 AMMECR1 AMPH ANGPTL6 ANKFY1 ANO10 APOL2 ARG1 ARMH3 ASB4 ATP12A ATP6V1C1 BHLHE23 BMP1 C6orf15 CCDC39 CFAP298 CYBA DEK EMID1 EXOC6 FYTTD1 GATD3 H3C11 HEATR5A KLRG2 LRGUK MSANTD1 NLK NMD3 OARD1 PABPC1L RGS9BP SASS6 SHOX2 TIMM21 TLDC2

Column: 12885_2021_8811_MOESM2_ESM.xlsx-recurrent-aberrations-ascat-fre-Unnamed_22
Caption: DNA copy number profiles with numerous recurrent alterations observed in almost all chromosomes (Fig. **2**)  Additional file 2. Recurrent aberrant regions and associated genes
Genes (43): ACTG1 AFM AGT AK8 ALDH1A2 AMOT AMZ1 ANKDD1B ANKLE1 ANXA2R APEH APOL3 ARHGAP18 ARHGAP44 ASNS ATP4B AZIN1 BIRC7 BNIP3L C10orf95 C6orf132 CHRD DBNDD1 EPCIP EWSR1 GP5 H2BC9 H3C12 HECTD1 LMO1 MCM3 MEST MPIG6B MROH8 NICOL1 NOS2 NUTM2A PKIG PPM1L SLC33A1 SLC35A3 SLC7A9 SPATC1L

Column: 12885_2021_8811_MOESM2_ESM.xlsx-recurrent-aberrations-ascat-fre-Unnamed_23
Caption: DNA copy number profiles with numerous recurrent alterations observed in almost all chromosomes (Fig. **2**)  Additional file 2. Recurrent aberrant regions and associated genes
Genes (42): ACTL10 ADAM11 AFP AHCTF1 ALDH1A3 ANKHD1 ANKMY2 ANKRD24 APOL4 APPL1 ARHGEF15 ARID1B ATP5MF ATP7B BAALC BMP7 BRF2 C21orf58 C4orf50 CALHM1 CLCN2 CPLANE1 DEF8 DSP EVA1C GAL3ST1 H4C9 HES1 INSM2 NUTM2D PALM2AKAP2 PAQR8 PHF12 PTCHD4 R3HDML RARRES1 SAPCD1 SMIM21 SNX7 SOWAHD SSR3 TDRD12

Column: 12885_2021_8811_MOESM2_ESM.xlsx-recurrent-aberrations-ascat-fre-Unnamed_24
Caption: DNA copy number profiles with numerous recurrent alterations observed in almost all chromosomes (Fig. **2**)  Additional file 2. Recurrent aberrant regions and associated genes
Genes (40): ADGRB1 AFMID AGA AIDA AKNA ALPK3 ANKHD1-EIF4EBP3 ANLN ANO8 AP1S2 APOL5 ARF4 ARMC2 ARRB2 ATP8A2 ATXN7L1 C18orf63 C20orf144 C6orf141 CALHM2 CFAP90 CLDN1 DPEP1 DTNBP1 FAM209A FAM25A GAS2L1 H3C1 H4C11 LYN MAP3K7CL MKLN1 PIGS PLAAT1 PRORP RIMS4 SMIM20 TIPARP TSHZ3 VWA7

Column: 12885_2021_8811_MOESM2_ESM.xlsx-recurrent-aberrations-ascat-fre-Unnamed_25
Caption: DNA copy number profiles with numerous recurrent alterations observed in almost all chromosomes (Fig. **2**)  Additional file 2. Recurrent aberrant regions and associated genes
Genes (40): AIM2 AKAP1 ALAD ANKDD1A ANKRA2 AOAH AP1M1 APEX2 APOL6 ARHGEF3 ASCC3 ASGR1 ATXN8 AZGP1 BHLHE22 C6orf47 CALHM3 CASTOR1 CBLN2 CLDN11 CNBD2 DRC9 DUSP22 FAM209B H3C2 H4C12 HSFY2 LRRC73 LYPLA1 MRPL17 PIEZO1 PIPOX PLXNA4 RIMOC1 SCHIP1 SERINC3 SHLD2 SLX9 UQCRFS1 VEPH1

Column: 12885_2021_8811_MOESM2_ESM.xlsx-recurrent-aberrations-ascat-fre-Unnamed_26
Caption: DNA copy number profiles with numerous recurrent alterations observed in almost all chromosomes (Fig. **2**)  Additional file 2. Recurrent aberrant regions and associated genes
Genes (40): AKT3 ALDH1A1 AMZ2 ANKRD31 ANKRD34C AP1M2 APLN AQP1 ARFGAP3 ARIH2 ASF1A ASGR2 BNIP5 BOP1 C21orf91 CC2D2A CCBE1 CCM2L CFAP58 CRYGS ECI2 ETNPPL FANCA FAS H3C3 H4C13 HORMAD2 KDM5D LRRC27 MCM4 MIMS2 NLRP10 PODXL POLDIP2 RUBCN SGK2 SMC4 TMEM14A TTI2 VSTM2B

Column: 12885_2021_8811_MOESM2_ESM.xlsx-recurrent-aberrations-ascat-fre-Unnamed_27
Caption: DNA copy number profiles with numerous recurrent alterations observed in almost all chromosomes (Fig. **2**)  Additional file 2. Recurrent aberrant regions and associated genes
Genes (37): AIMP1 ALDH1B1 ALDH9A1 ANKRD63 AP3D1 APOO ARHGAP8 ARL6IP5 ASPA ATG5 B3GLCT BAIAP2L1 C20orf173 C6 CCDC102B CCDC149 CCHCR1 CCT8 CHUK DCUN1D1 EDN1 FGFBP3 GALNS GID8 H3C4 HSCB LMLN MBIP MOS MTG1 NLRP14 SLC35B4 SLF1 SRSF6 TDRP TRAM2 TRIM59

Column: 12885_2021_8811_MOESM2_ESM.xlsx-recurrent-aberrations-ascat-fre-Unnamed_28
Caption: DNA copy number profiles with numerous recurrent alterations observed in almost all chromosomes (Fig. **2**)  Additional file 2. Recurrent aberrant regions and associated genes
Genes (36): ALB ALDOB ANAPC11 ANGEL2 ANKRD34B ANP32A APBA3 APOOL ARL4A ARL8B ARSA ATP1B2 B3GAT2 BCAP29 BPIFB3 C7 C8orf48 CDSN CFAP184 CFAP53 CHODL CNNM1 DGKG DRC4 EEF1E1 H3C6 INPP5J MIPOL1 MRPL15 NKX6-2 NRIP3 OCSTAMP PEX39 PROCA1 TMEM209 TOMM34

Column: 12885_2021_8811_MOESM2_ESM.xlsx-recurrent-aberrations-ascat-fre-Unnamed_29
Caption: DNA copy number profiles with numerous recurrent alterations observed in almost all chromosomes (Fig. **2**)  Additional file 2. Recurrent aberrant regions and associated genes
Genes (35): ALG2 ALPK1 ANGPTL1 ANKFN1 APC2 AR ARPC4 ASL ATF4 ATP2A3 BACH2 BET1 BIVM BPIFB4 C2CD2 C9 CCDC68 CCKAR CFB CLDN17 CNNM2 DNAJB11 ELOVL2 FRA10AC1 H3C7 IL17C NFKBIA OLFML1 PAOX RBBP8NL SAYSD1 SOWAHA TOX2 TSGA13 ZNF507

Column: 12885_2021_8811_MOESM2_ESM.xlsx-recurrent-aberrations-ascat-fre-Unnamed_30
Caption: DNA copy number profiles with numerous recurrent alterations observed in almost all chromosomes (Fig. **2**)  Additional file 2. Recurrent aberrant regions and associated genes
Genes (42): ADGRB3 AMBN AMBP ANKRD34A ANKRD40 ANKRD55 ANPEP ARAF ARHGEF18 ARMC12 ARPC4-TTLL3 ATP5MGL ATPAF2 AUTS2 BHLHA15 BRCA2 C20orf203 C8orf33 C8orf58 CAPSL CBR1 CD226 CD38 CEP41 CLDN8 CLIC1 COL17A1 DNAJC19 ERVFRD-1 GLUD1 H3C8 KREMEN1 NKX2-1 NLGN4Y NPBWR1 OR10A2 OR2B2 PRAP1 RAB34 SPATA25 TTPAL ZNF536

Column: 12885_2021_8811_MOESM2_ESM.xlsx-recurrent-aberrations-ascat-fre-Unnamed_31
Caption: DNA copy number profiles with numerous recurrent alterations observed in almost all chromosomes (Fig. **2**)  Additional file 2. Recurrent aberrant regions and associated genes
Genes (38): AMTN ANAPC2 ANKRD35 ANXA2 ANXA6 AOC2 ARHGAP36 ARID3A ARPP21 ATXN10 AURKB AVL9 BCKDHB BRI3 C6orf89 C8orf34 CARD6 CBR3 CCN5 CDH19 CLNK COX15 CSNK2B CXADR DVL3 EXOC2 GRID1 H4C1 LIF LUC7L2 NKX2-8 OPRK1 OR10A3 OR2B6 PCDH11Y PWWP2B RAB5IF RPL23A

Column: 12885_2021_8811_MOESM2_ESM.xlsx-recurrent-aberrations-ascat-fre-Unnamed_32
Caption: DNA copy number profiles with numerous recurrent alterations observed in almost all chromosomes (Fig. **2**)  Additional file 2. Recurrent aberrant regions and associated genes
Genes (39): AAR2 ANAPC10 ANGPTL2 AOC3 AP3B1 AP3B2 ARHGAP4 ARMC6 ASB14 B9D1 BAIAP2L2 BAZ1B BCLAF1 BUD31 CAPN11 CBS CCDC127 CDH20 CFAP418 CLRN2 CPN1 CYP21A2 CYYR1 DLGAP2 ECE2 F13A1 FAM217B H4C2 HECTD2 LIMK2 MGAM NPAS3 OR10A4 PCMTD1 POM121L2 RGCC SARM1 SPRN YWHAB

Column: 12885_2021_8811_MOESM2_ESM.xlsx-recurrent-aberrations-ascat-fre-Unnamed_33
Caption: DNA copy number profiles with numerous recurrent alterations observed in almost all chromosomes (Fig. **2**)  Additional file 2. Recurrent aberrant regions and associated genes
Genes (35): ANK2 ANKRD18A ANKRD45 AP3S1 AP3S2 ARHGAP6 ARRDC2 ATG7 BBS9 BCL6B BEND3 BIK BLOC1S4 BPIFA2 C8orf74 CCDC152 CCDC167 CDH7 CHAF1B CRTAC1 DDAH2 ECT2 FAM50B FNDC11 H4C3 HELLS MKRN1 NDUFAF6 NUBPL OR10A5 PENK PRSS16 SDF2 TEX29 TMEM243

Column: 12885_2021_8811_MOESM2_ESM.xlsx-recurrent-aberrations-ascat-fre-Unnamed_34
Caption: DNA copy number profiles with numerous recurrent alterations observed in almost all chromosomes (Fig. **2**)  Additional file 2. Recurrent aberrant regions and associated genes
Genes (33): ANKRD17 ANP32E AP4E1 APBB3 APOH ARHGEF6 ARRDC5 ATP2B2 BCL7B BHLHA9 BPIFA3 CCL28 CCND3 CELF4 CLDN14 CPEB2 CUEDC2 DDR1 FAM8A1 H4C4 HHEX OR10A6 PAX9 PLAG1 PRY2 RUBCNL SEBOX SMIM45 STK32C TRAPPC14 TRAPPC3L ZC3HC1 ZNF165

Column: 12885_2021_8811_MOESM2_ESM.xlsx-recurrent-aberrations-ascat-fre-Unnamed_35
Caption: DNA copy number profiles with numerous recurrent alterations observed in almost all chromosomes (Fig. **2**)  Additional file 2. Recurrent aberrant regions and associated genes
Genes (35): ANKRD20A1 ANKRD37 ANXA9 APBA2 APC APPBP2 ARHGEF9 ASF1B ATRIP BLVRA BRD1 C17orf100 CBFA2T2 CCT5 CD2AP CLIC6 CNDP1 CPLX1 CUTC DDX39B EHHADH FARS2 H4C5 HTR7 MRGBP MRPS33 OR2AG1 PPP1R35 PPP2R3C PRKDC PROSER1 RBMY1B SEZ6 SYCE1 ZNF184

Column: 12885_2021_8811_MOESM2_ESM.xlsx-recurrent-aberrations-ascat-fre-Unnamed_36
Caption: DNA copy number profiles with numerous recurrent alterations observed in almost all chromosomes (Fig. **2**)  Additional file 2. Recurrent aberrant regions and associated genes
Genes (35): ANKRD50 APCS APH1B ARHGAP27 ARL13A ATXN7 BMPER C1QTNF6 C8orf44-SGK3 CDC5L CDH10 CDK5RAP1 CNDP2 COL18A1 CPZ CWF19L1 DHX16 EIF2B5 GABPA GET3 H4C6 IDE LKAAEAR1 LVRN MPC1 NATD1 NDUFB2 NUGGC NYAP1 OR2AG2 PSMA6 PXDNL RSKR TEX26 TUBGCP2

Column: 12885_2021_8811_MOESM2_ESM.xlsx-recurrent-aberrations-ascat-fre-Unnamed_37
Caption: DNA copy number profiles with numerous recurrent alterations observed in almost all chromosomes (Fig. **2**)  Additional file 2. Recurrent aberrant regions and associated genes
Genes (37): ANKS6 APH1A AQP9 ARAP3 ARHGDIA ARMCX1 ATCAY AZI2 BRAT1 C17orf107 C22orf23 CCDC25 CDH12 CDKN1A CEP250 COL6A1 CPLX4 CYP17A1 DXO EIF4A2 H4C7 IFIT1 MC1R MCMDC2 NAT16 OR2D2 OR9A4 PAXBP1 POPDC1 RALGAPA1 RB1CC1 RTF2 SLC13A2 SOWAHB TEX30 UTF1 ZNF391

Column: 12885_2021_8811_MOESM2_ESM.xlsx-recurrent-aberrations-ascat-fre-Unnamed_38
Caption: DNA copy number profiles with numerous recurrent alterations observed in almost all chromosomes (Fig. **2**)  Additional file 2. Recurrent aberrant regions and associated genes
Genes (32): ADGB ANP32B AQR ARHGAP26 ARL16 ARMCX2 ATG4D BAP1 BZW2 CDCA2 CDH18 CENPQ CHMP4B CIMIP1 COL6A2 CRMP1 CTDP1 DNMBP EIF4G1 FOXC1 GRIK1 H4C8 IFIT1B LSMEM1 MUCL3 NAXE OR2D3 PARP12 RGS20 SLC46A1 VENTX VXN

Column: 12885_2021_8811_MOESM2_ESM.xlsx-recurrent-aberrations-ascat-fre-Unnamed_39
Caption: DNA copy number profiles with numerous recurrent alterations observed in almost all chromosomes (Fig. **2**)  Additional file 2. Recurrent aberrant regions and associated genes
Genes (35): ANTXR2 ANXA1 APOA2 ARHGAP11A ARHGEF37 ARL17A ARMCX3 ATP13A1 BHLHE40 C1GALT1 CABLES2 CDH6 CHMP7 CLIC5 COMMD7 CRYAA CTBP1 CTIF EGFL8 EIF5A2 ERICH5 FAM216B FOXF2 GID4 IFIT2 LAMTOR4 LRCH3 MN1 MVD PRSS37 RPS4Y1 SLC17A2 SMDT1 SPAG5 ZNF511

Column: 12885_2021_8811_MOESM2_ESM.xlsx-recurrent-aberrations-ascat-fre-Unnamed_40
Caption: DNA copy number profiles with numerous recurrent alterations observed in almost all chromosomes (Fig. **2**)  Additional file 2. Recurrent aberrant regions and associated genes
Genes (37): ABRACL ADPRM ANXA10 APBA1 APOBEC4 ARHGAP11B ARL10 ARL17B ARMCX4 ATP5F1D BRK1 CASS4 CDH9 CHRNA2 CIMIP4 CLPS COX4I2 CSTB CXXC1 CYTL1 DPCD EHMT2 EPHB3 FOXQ1 HSPA13 IFIT3 LACC1 LRRC15 MORC2 OR5P2 PRSS58 RP1 RPS4Y2 SAMTOR SUGCT SUPT6H TRIM38

Column: 12885_2021_8811_MOESM2_ESM.xlsx-recurrent-aberrations-ascat-fre-Unnamed_41
Caption: DNA copy number profiles with numerous recurrent alterations observed in almost all chromosomes (Fig. **2**)  Additional file 2. Recurrent aberrant regions and associated genes
Genes (36): APTX AQP10 ARID3B ARL15 ARL4D ARMCX5 ATP8B3 BACC1 BRPF1 C6orf118 CBLN4 CEP72 CLDN23 CNPY3 CPNE1 CYB5A DIP2A ELOVL3 ETV5 FKBPL GCM2 HUNK IFIT5 MEDAG MPLKIP NRROS NSG1 OR5P3 PABPN1L RAB19 RPS20 SCFD1 SPACDR SRY THEM6 TLCD1

Column: 12885_2021_8811_MOESM2_ESM.xlsx-recurrent-aberrations-ascat-fre-Unnamed_42
Caption: DNA copy number profiles with numerous recurrent alterations observed in almost all chromosomes (Fig. **2**)  Additional file 2. Recurrent aberrant regions and associated genes
Genes (35): ANXA3 AQP3 ARF1 ARIH1 ARMC7 ARMCX6 ARRDC3 AZU1 BORA BSN C6orf120 CD40 CDPF1 CLN8 CLPTM1L COL11A2 CTNNBL1 DCAF16 DCC DNMT3L ENTPD7 FAM131A FLOT1 GCNT2 IFNAR2 KIF11 LSG1 MTFP1 OR6A2 PPP1R17 RNF166 SLC37A3 TBL1Y TEX47 VMA12

Column: 12885_2021_8811_MOESM2_ESM.xlsx-recurrent-aberrations-ascat-fre-Unnamed_43
Caption: DNA copy number profiles with numerous recurrent alterations observed in almost all chromosomes (Fig. **2**)  Additional file 2. Recurrent aberrant regions and associated genes
Genes (36): ANXA5 AQP7 ARHGAP30 ARNT2 ARR3 ARSB ARSG B3GNT3 BORCS6 BTD C7orf25 CDH22 CFAP69 CLU CMBL CPNE5 DEFB115 DEFB131A DOK6 DOP1B ERLIN1 FETUB GABBR1 JAM2 KIF20B MB21D2 MTMR3 OVCH2 RBIS RPL13 SDR16C5 SLC25A21 SSBP1 SYCE3 TGIF2LY TMEM97

Column: 12885_2021_8811_MOESM2_ESM.xlsx-recurrent-aberrations-ascat-fre-Unnamed_44
Caption: DNA copy number profiles with numerous recurrent alterations observed in almost all chromosomes (Fig. **2**)  Additional file 2. Recurrent aberrant regions and associated genes
Genes (33): AP1AR ARHGEF11 ARPP19 ARSD ARSI ASB16 BABAM1 CDH26 CEP15 CNOT7 CRIP3 CTNND2 DEFB116 DGKQ DSCAM DSEL EXOSC1 GFOD1 GNL1 INTS15 KLLN KRTAP11-1 MELTF NEFH PPFIBP2 RBM48 SERTM1 SLC22A31 SNAI2 SNX6 SVOPL TMSB4Y TNFAIP1

Column: 12885_2021_8811_MOESM2_ESM.xlsx-recurrent-aberrations-ascat-fre-Unnamed_45
Caption: DNA copy number profiles with numerous recurrent alterations observed in almost all chromosomes (Fig. **2**)  Additional file 2. Recurrent aberrant regions and associated genes
Genes (32): AREG ARHGEF2 ARRDC4 ARSK ARSL ASPSCR1 BEST2 C3orf18 CACNA1I CCDC169 CDH4 CSGALNACT1 CUL7 DAB2 DEFB118 DHX15 DYM GMDS GPANK1 KHDC1 KRTAP13-1 LDB3 MALSU1 NF2 RBMXL2 SLF2 SNAI3 SNTG1 SRP54 TAS2R3 TMEM256 TRAF4

Column: 12885_2021_8811_MOESM2_ESM.xlsx-recurrent-aberrations-ascat-fre-Unnamed_46
Caption: DNA copy number profiles with numerous recurrent alterations observed in almost all chromosomes (Fig. **2**)  Additional file 2. Recurrent aberrant regions and associated genes
Genes (37): ARFIP1 ARID3C ARID4B ARSF ASB7 ATG10 ATP5MC1 BRD4 CACNA2D1 CACNG2 CCDC174 CEBPB CSMD1 CUL9 DAP DEFB119 ELAC1 FBXL15 FNDC3B GMPR GPSM3 KRTAP13-2 LGI1 LRTM3 MROH6 MUC20 NIPSNAP1 RIC3 SOX17 SPATA2L SPEM2 SPMIP4 STRN3 TAS2R38 TSPY2 UNC119 VPS26C

Column: 12885_2021_8811_MOESM2_ESM.xlsx-recurrent-aberrations-ascat-fre-Unnamed_47
Caption: DNA copy number profiles with numerous recurrent alterations observed in almost all chromosomes (Fig. **2**)  Additional file 2. Recurrent aberrant regions and associated genes
Genes (36): ARHGAP10 ARL8A ARPC5L ARSH ATG12 ATP10A ATP5PD BSG C8orf76 CALCR CARD10 CHRNA4 CTSB CUTA DEFB121 DOK7 EPG5 FAM194C FBXW4 FXR1 GTF2H4 HIVEP1 KRTAP13-3 LIPA LRRC75A MUC4 OSBP2 RPL27A SMIM8 SPG7 ST18 TAS2R4 TSPY3 TTC6 VTN YAE1

Column: 12885_2021_8811_MOESM2_ESM.xlsx-recurrent-aberrations-ascat-fre-Unnamed_48
Caption: DNA copy number profiles with numerous recurrent alterations observed in almost all chromosomes (Fig. **2**)  Additional file 2. Recurrent aberrant regions and associated genes
Genes (32): ARHGAP24 ARNT ARRDC1 ARX ATOX1 ATP6V0A1 ATP8B4 BST2 C1QTNF9 C6orf163 CASD1 CBX6 COL20A1 CYP39A1 DCTN6 DIPK1C DNAH5 DRD5 ELP5 FGF8 GHSR KRTAP13-4 LIPF NCBP2 OSM RIPPLY3 RRP8 SPIRE2 TAS2R5 TCAIM TCEA1 WSB1

Column: 12885_2021_8811_MOESM2_ESM.xlsx-recurrent-aberrations-ascat-fre-Unnamed_49
Caption: DNA copy number profiles with numerous recurrent alterations observed in almost all chromosomes (Fig. **2**)  Additional file 2. Recurrent aberrant regions and associated genes
Genes (31): ARHGEF38 ARPC5 ASB11 ASB6 ATP10B ATXN7L3 BTBD2 C1QTNF9B CBLL1 CBX7 COL9A3 DAAM2 DDHD2 DEFB123 DNAJC21 DPH6 DTHD1 FANCD2OS FBXO15 GNB4 HUS1B KRTAP15-1 LIPJ MTURN NCBP3 OPA1 PATZ1 SCUBE2 TBXAS1 TCF25 TGS1

Column: 12885_2021_8811_MOESM2_ESM.xlsx-recurrent-aberrations-ascat-fre-Unnamed_50
Caption: DNA copy number profiles with numerous recurrent alterations observed in almost all chromosomes (Fig. **2**)  Additional file 2. Recurrent aberrant regions and associated genes
Genes (32): ARSJ ARV1 ASB12 ASPN AVEN AXIN2 C8orf82 CAB39L CBY1 CFAP206 CSE1L DAXX DEFB124 DROSHA EVC FECH FRAT1 GOLIM4 IRF4 KRTAP19-1 LIPK MYDGF PES1 SCIMP SLC51A SMPD1 TAMM41 TMEM213 TMEM248 TMEM68 TRAPPC2L VPS50

Column: 12885_2021_8811_MOESM2_ESM.xlsx-recurrent-aberrations-ascat-fre-Unnamed_51
Caption: DNA copy number profiles with numerous recurrent alterations observed in almost all chromosomes (Fig. **2**)  Additional file 2. Recurrent aberrant regions and associated genes
Genes (31): ART3 ASB9 ASCL5 ASS1 ATP6V0E1 B2M CCDC134 CD36 COA1 CSTF1 DEF6 DHX35 DYRK1A EGFLAM EVC2 FAXC FHOD3 FRAT2 GPR160 JARID2 KRTAP19-2 LIPM NAXD PAK2 PIK3IP1 SSUH2 TPGS1 TRIM24 TRIQK TUBB3 UBE2V2

Column: 12885_2021_8811_MOESM2_ESM.xlsx-recurrent-aberrations-ascat-fre-Unnamed_52
Caption: DNA copy number profiles with numerous recurrent alterations observed in almost all chromosomes (Fig. **2**)  Additional file 2. Recurrent aberrant regions and associated genes
Genes (33): ASB5 ASH1L ASTN2 ATG4A B4GALT7 BAHD1 CARS2 CDC42EP1 CDHR3 CTCFL DEFA3 DENND2B DLGAP4 DLK2 ERG EXOC3 FAM184B FAM221A GBF1 HRG IFT56 KDM1B KRTAP19-4 LIAT1 LIPN MISP PCYT1A PISD QTGAL SBSPON TBC1D32 XKR4 ZC3H18

Column: 12885_2021_8811_MOESM2_ESM.xlsx-recurrent-aberrations-ascat-fre-Unnamed_53
Caption: DNA copy number profiles with numerous recurrent alterations observed in almost all chromosomes (Fig. **2**)  Additional file 2. Recurrent aberrant regions and associated genes
Genes (31): AARD ASPM ATOH1 ATP11C ATP6V1G1 B4GALNT2 BBS4 BDP1 C1QBP C3orf38 CCDC122 CDK14 CELSR1 CHLSN CTSA DEFA4 DNAH8 DNMT3B ETS2 FAM193A GOLGA7B KIF13A KRTAP19-5 MTCL3 OTULINL PIGX PITPNB R3HDM4 STK33 UBN2 ZFPM1

Column: 12885_2021_8811_MOESM2_ESM.xlsx-recurrent-aberrations-ascat-fre-Unnamed_54
Caption: DNA copy number profiles with numerous recurrent alterations observed in almost all chromosomes (Fig. **2**)  Additional file 2. Recurrent aberrant regions and associated genes
Genes (28): ASTN1 ATP1B4 BAHCC1 BANK1 BCL2A1 BHMT C7orf57 CAMKK1 CATSPERQ CCDC70 CDK6 CENPM CTSZ DEFA5 DSN1 ENPP4 GOT1 HTR3C KRTAP19-6 OTULIN PIGZ PLA2G3 POMGNT2 SMIM11 SYT9 WEE2 ZBED11 ZNF276

Column: 12885_2021_8811_MOESM2_ESM.xlsx-recurrent-aberrations-ascat-fre-Unnamed_55
Caption: DNA copy number profiles with numerous recurrent alterations observed in almost all chromosomes (Fig. **2**)  Additional file 2. Recurrent aberrant regions and associated genes
Genes (31): ATF3 ATP2B3 AUH BAIAP2 BBS12 BCL2L10 BHMT2 CA1 CAMTA2 CCNA1 CERK CLDN12 CYP24A1 DEFA6 DUSP15 ENPP5 FAM174C FAM3B FAM53A GALR1 GSTO1 HTR3D KRTAP19-7 LSMEM2 METTL24 PPP1R2 PRR14L RETREG1 TAF10 ZC3HAV1 ZNF469
